Paper: PMC11132066
Gene lists read by software from the paper's tables and supplementary files (Rummagene). Names were converted to human gene symbols, whatever the organism studied; row order is not kept.

Column: ADVS-11-2308018-s001.pdf-1-Protein_Name
Genes (11): BRD8, DMAP1, ESRRB, ING3, KDM1A, MBTD1, PML, POU5F1, RNF2, SIRT1, TRRAP
